Paper: PMC5993811
Gene lists read by software from the paper's tables and supplementary files (Rummagene). Names were converted to human gene symbols, whatever the organism studied; row order is not kept.

Column: 41598_2018_Article_26514.nxml--Subject
Caption: pre- and post-surgical TMs in pediatric subjects undergoing surgery to treat chronic OM23. Table **5**  Summary of imaging subjects, clinical histories, TM thicknesses, and nsOCT values for pre-operative and post-operative time pointsPre-operativeC1C2C3C4C5C6
Genes (5): C2 C3 C4A C5 C6
